Gene lists read by software from the paper's tables and supplementary files (Rummagene). Names were converted to human gene symbols, whatever the organism studied; row order is not kept.

Genes (30): FNIP2, CPT1A, SIPA1L3, FZD7, AKAP7, LYVE1, SLC25A45, LIMS1, COX7B, CISD2, UBA52, IL7, PRKACB, USP33, LCLAT1, ROCK1, ROMO1, MYL12A, WASHC3, LARP1B, COL8A2, PIP4P2, DNA2, ATP5MG, PSMA6, TRIO, LRRC15, FAM13A, PPBP, ZFAND1
Column: v1.xml-Table_II-Symbol

Paper: PMC5891094
